Source: Rummagene, which extracts columns of genes from supplementary tables. Genes are given as human symbols even where the study used another organism, and not in the table's order.

Genes (11): MT-ND5, HVCN1, MT-ND4, MT-ND2, MT-ND1, MT-ATP6, MT-ND4L, NR4A2, TNFSF10, C2, MT-ND6
Column: FBA2-4-675.nxml--Locus_MT
Caption: Table **3C**  Diseases associated with SNPs identified in the H and K cybridsND2ATP6HV2/TAS2ND6CYB

Paper: PMC9536090
